Paper: PMC9713221
Gene lists read by software from the paper's tables and supplementary files (Rummagene). Names were converted to human gene symbols, whatever the organism studied; row order is not kept.

Column: JHA2-3-1145-s002.xlsx-Table_S1-Gene_ID
Caption: the basis of prior data extracted from large cohort studies focused on ALL (Table **S1**)  Supplementary information  Click here for additional data file
Genes (44): CDKN2B, RAG2, ABL1, EP300, STAG2, TCF3, BTLA, NT5C2, NSD2, FAT1, ABL2, RB1, BRAF, NF1, JAK1, CDKN2A, LMO2, EZH2, ITPKB, CD200, TSLP, GNB1, IL7R, EBF1, ARID2, IKZF1, KMT2D, CRLF2, PDGFRB, PAX5, TYK2, SETD2, IL2RB, CREBBP, RUNX1, ETV6, PBX1, CEBPA, NOTCH2, MYC, EPOR, SF1, SH2B3, PPM1D

Column: JHA2-3-1145-s002.xlsx-Table_S2-Gene_list_for_copy_number_alterations
Caption: the basis of prior data extracted from large cohort studies focused on ALL (Table **S1**)  Supplementary information  Click here for additional data file
Genes (28): HBS1L, BTG1, CDK6, MDM2, MLLT3, ETV6, JAK2, CD200, TOX, ADD3, MEF2C, IKZF1, CDKN2B, FOCAD, VPREB1, CDKN2A, TCF12, KRAS, RB1, ATP10A, SLX4IP, PAX5, BTLA, LEF1, ERG, EBF1, PTPRD, ARHGAP24

Column: JHA2-3-1145-s002.xlsx-Sheet2-Gene_refGene
Caption: the basis of prior data extracted from large cohort studies focused on ALL (Table **S1**)  Supplementary information  Click here for additional data file
Genes (8): NOTCH2, RUNX1, SETD2, PAX5, ASXL1, FAT1, ABL1, EZH2
